Paper: PMC5842329
Source: Rummagene, which extracts columns of genes from supplementary tables. Genes are given as human symbols even where the study used another organism, and not in the table's order.

Column: mmc1.docx-0-Gene
Caption: Supplementary material
Genes (6): IL12B, CXCL8, CD86, NQO1, IL18, IL1B
